Paper: PMC4818104
Source: Rummagene, which extracts columns of genes from supplementary tables. Genes are given as human symbols even where the study used another organism, and not in the table's order.

Column: pone.0152807.s005.xlsx-Table_S2-TF_IDs_aliases
Caption: and 5C. A complete listing of all significantly enriched TFBC matrices is given in **S2 Table**  TFBC matrices enriched in rapid signaling upregulated gene promoters.Each matrix that was significantly enriched in promoters that were regulated by E2 in WT hECs but not in KRR hECs (Benjamini Hochberg adjusted p. value < 0.05 and fold enrichment > 1.15) is given, but only if all matrices for the same transcription factor showed at least a 1.05-fold enrichment.(XLSX)  Click here for additional data file
Genes (20): STAT6, CEBPA, TEAD2, PAX8, FOXJ2, GATA3, SRF, ARNT, MAZ, LHX3, SOX2, ZBTB16, PAX6, MSX1, ZNF384, FOXO3, SOX10, HNF1A, FOXD3, FOXJ1

Column: pone.0152807.s004.xlsx-Table_S1-Supporting_Table_S1A
Caption: significantly regulated by E2 in WT ECs or in KRR ECs are provided in **S1 Table**  Gene regulation by E2/ERα in ECs requires rapid signaling.(A) Genes significantly regulated by E2 in WT hECs. (B) Genes significantly regulated by E2 in KRR hECs. Note that, for (A), seven genes were recognized by two different probes, and the probe that gave the lowest p. value for differential expression was reported. In each such case, fold change values for the two probes were always within 10% of each other. “Log2FC”: base 2 logarithm of the fold change in expression E2 versus vehicle. “Log2AvExp”: base 2 logarithm of the average normalized expression level (from microarray signal intensity) for both E2 and vehicle conditions.(XLSX)  Click here for additional data file
Genes (62): CST4, CHSY1, SH3KBP1, PTGS2, PLCG2, NHERF1, PAK1, TNFRSF1B, CCN5, TOM1, CUEDC1, VASN, JPT1, IL4R, ATP6V1A, RASGRF1, UBR4, DSE, DHX9, RHOBTB3, B4GALT1, PFKFB3, PODXL, LRRC20, CFDP1, HYAL2, EGLN2, TSPAN5, HAVCR2, DHRS3, FHL2, RGS4, FASN, OLFML3, SPRY1, KRT15, TXNDC5, ISG20, RPLP1, TNIP1, SMOX, PAPSS2, ITGB5, THBD, PRAG1, SLC35F6, CD55, IGFBP4, BCAR1, INPP4B, PDGFB, C1QTNF6, BCL10, GASK1B, SPSB1, TELO2, MYO1B, KRT19, IGFBP3, TIMP3, LIMS1, SIN3B
